Paper: PMC10950784 (part 2 of 4)
Source: Rummagene, which extracts columns of genes from supplementary tables. Genes are given as human symbols even where the study used another organism, and not in the table's order.

Column: 43587_2024_575_MOESM3_ESM.xlsx-PMD-Sen_D8-Genes
Genes (431): ALDH1L2, PLOD1, HDGF, KIAA0930, RBM3, ATP6AP1, THBS2, RUVBL2, CALU, RAN, SH3GL1, NCSTN, API5, TALDO1, GSPT1, RCN3, COL11A1, COL1A1, SERPINE1, PYGB, SNRNP200, CD248, TPM1, TUBB4B, RRM2B, PRDX2, GNL2, MMP3, PARVA, RAP1B, PTBP1, LAMB1, GSTP1, MTHFD2, PRCP, IGFBP4, GDI1, CALR, MSN, YWHAH, SHCBP1, AAMDC, CXCL8, PAICS, PTMS, IL6ST, GPI, RB1, DBNL, IGF2R, SERPINB2, PCOLCE, SNRPG, LTBP2, ATRN, PSAP, TKT, GRN, PDIA4, TGFBI, PDLIM1, VASP, RBM7, QSOX1, EZR, ASCC3, COL6A3, FUS, CORO1C, EIF4EBP1, QPRT, RAD23B, LGALS3BP, KITLG, CDS2, UCHL1, PROCR, PDCD5, PTPN13, NUDC, DUT, TTYH3, SUMO2, MAN2B2, NUP155, PRNP, SDF4, FUBP1, GMPS, MAN2B1, GAS6, GGH, AKR1C1, RACGAP1, PSME2, SLC25A6, ATOX1, PDIA3, UBE2D3, HADHA, SMPD1, GTF2F2, FABP5, TPM4, PPAT, NEDD1, PPT1, HMGN2, DNASE2, HNRNPD, ITGA5, PPIB, TSPAN9, HNRNPAB, CCT2, CD63, COMT, HSPA2, HSP90B1, STIM2, MAPRE1, HSP90AB1, HSPA13, APP, ACTG2, STMN1, NAGLU, FAS, ZNF207, PSMA7, VPS39, SPOCK1, CNN2, G6PD, ANPEP, DAG1, ATP2B4, UBA52, NUCB2, RICTOR, LRP1, PRSS23, FLNA, SDC2, FHL2, ARPC5, TNFRSF11B, CD99, TUBB6, HNRNPA3, TIMP2, COL5A2, PEBP1, CSPG4, EFEMP1, ASPH, PAM, COL4A1, LSM3, HSPA5, HMGA1, PVR, TUBA1A, NOMO3, PDIA6, SERBP1, JUP, PSMD6, LMNB2, APOD, PFKP, ERCC6L, TXNRD1, COL4A2, LIMA1, TNC, SEC23A, PRKAR1A, ALYREF, ABCC1, UBE2N, COL5A1, PLAU, SFPQ, BSG, ATIC, IGFBP3, HSPE1, ELAVL1, HSPH1, SPIN1, CTPS1, RBMX, PHC2, AP2A1, IGFBP7, C4A, RRM2, XPO1, HNRNPDL, CYB5R3, OPTN, COL15A1, YBX1, TUBA1B, RPS7, NRG1, SLC39A14, PSMA4, SH3BGRL, TNFRSF10C, SLC25A5, MMP2, EFNB1, PPIP5K2, HNRNPC, MSH2, VIM, TUBA1C, LMAN1, UBA6, GALNT5, FABP3, UGP2, ILF3, SMS, HNRNPH3, ACTG1, MRTO4, PXDN, SLK, MT2A, MVD, SRRT, CTHRC1, FDPS, HMGB1, AREG, CDH2, MAMDC2, FN1, PRDX6, PTPRK, CYFIP2, ATP6AP2, HMGB3, LUM, VAT1, GDF15, LASP1, PHPT1, CSRP2, PPP2R1A, MT1E, MACF1, PLAT, LRBA, NPC2, A2M, HNRNPU, HNRNPM, GLRX3, F10, NEO1, DOCK10, LAMP1, ACTR2, NR3C1, HNRNPK, VEGFC, UBE2V2, LRRC59, DPP7, FERMT2, YEATS4, PCBP2, CKB, ZNG1E, CST3, DYNC1LI2, FBN2, PRDX5, LAMB2, TGFB1, COL12A1, LAMA4, TXN, MFGE8, HSPD1, PPP1R14B, PA2G4, CDK1, SERPINH1, MMP10, PRPS2, CSE1L, PLXNB2, LMNA, SPTAN1, HEXB, PLAUR, NME1, RAB5B, TCP1, KIAA1671, ENO1, CCT6A, ANP32B, NDRG1, SLC3A2, SCRN1, PSMC1, CDH6, ITGAV, BGN, PRDX4, AIMP1, HNRNPA2B1, PPP1CC, TAGLN2, VAMP3, NAP1L1, RAB15, DHFR, LRP8, HMGA2, ACTR1A, PCNA, DARS2, DST, EIF4G2, SERPING1, IGF2, MANF, OS9, NGF, HNRNPA1, LAP3, KHSRP, STOM, MAT2A, RANBP1, GNS, RAB11A, TPBG, EIF2S1, YWHAZ, PEA15, MATR3, SF3B3, GM2A, NUP85, PLOD3, PLS3, PRPF38A, COLGALT1, MAP4K4, FBXL18, TYMS, NRP1, CXCL12, UGDH, SLC1A5, IPO9, COL7A1, FBN1, PHGDH, PSMA3, CCT5, GPX1, SET, FSTL1, SYNPO, AEBP1, SNX18, DDB1, NOP14, SSB, THY1, NT5E, SYNCRIP, NPM1, TFPI2, GNAI2, BCL2L13, NUCB1, PFN1, PTGES3, PNP, EIF6, FYN, NASP, ACTR3, ITGA2, DPP4, S100A10, CD81, HSPA9, EMILIN1, CXCL5, MINK1, TMEM259, DBI, GNPTG, CPQ, CTSA, CD109, DDX39A, SIL1, ITM2B, ITPR1, HTRA1, CTSD, CDC34, RPL7A, DPYSL2, CBX3, DSP, DNAJB11, MAP1B, SERPINE2, RUVBL1, LMNB1, SEC13, PPP1CA, PC, EEF1B2, GSN, NUCLEOLIN, GAA, NID1

Column: 43587_2024_575_MOESM3_ESM.xlsx-PMD-Sen_D16-Genes
Genes (509): TOP1, APLP2, CORO1C, C1S, RBM7, UQCRB, GSN, EIF4G2, DUT, CSPG4, UBE2N, GAS6, HMGN2, RBMX, FLNB, UTRN, CDC34, NT5E, SH3GL1, TSPAN9, PNP, PTMS, CBX3, IL6ST, SYNPO, PLOD3, TUBB6, HSPA8, HSPA9, F10, NCSTN, SIL1, PANK3, MAPRE1, CMPK1, HSP90AB1, TUBB2A, C3, SMTN, HSP90B1, SERPINF1, HMGA2, LRBA, VPS39, NUCLEOLIN, OS9, RAB5B, LMNA, HNRNPH3, SUB1, ACTA2, RPL36A, SLC39A14, CLASP2, TFPI2, GSTP1, MAN1A1, ATRN, RANBP1, MMP10, TBXAS1, BCAT1, MFAP4, PTK7, PSMA3, PRPF38A, ATP6AP1, ACLY, UBA6, TPBG, PTGDS, NAGLU, HSPH1, COL4A1, PA2G4, RRM2, VEGFC, NANS, PRPF19, HSPD1, PEBP1, KHSRP, NRG1, LMNB1, GTF2F2, NCF2, COMP, ACTG2, PAFAH2, GMPS, VCAN, GRN, NME1, SSB, FRYL, HNRNPA3, SLC25A5, UGDH, CNN2, CPQ, ITPR1, MRTO4, PLAT, ELAVL1, ACTR2, MARCKSL1, HSPA4, MANBA, ANP32B, PRPS2, JUP, QPRT, RPE, MT1E, NR3C1, HDGF, C4A, CSRP1, CST3, DDX1, NRP1, VBP1, HNRNPK, EIF5AL1, CDH2, AIMP1, EIF3B, TRHDE, TUBB4B, SDF4, BCL2L13, ARPC5, MAN2B1, ACTB, CTPS1, SHCBP1, LAP3, GSPT1, KIF5B, CRMP1, BSG, CLIC4, IGFBP5, PRCP, PSMD6, COL4A2, HSP90AA1, SMS, CYB5R3, PLTP, ZNG1B, PTGS1, DPP7, EIF2S1, ZNF207, PPIB, SRP72, RPL7, MOXD1, LGALS3BP, NAP1L1, ARPC2, SUCLA2, CAP1, MAT2A, BLZF1, TPM3, PLOD1, PRSS23, ATP6AP2, TPM1, HNRNPU, CCT6A, HNRNPD, TNFRSF1A, STAT1, TUBA1B, QSOX1, CAMK2B, TOMM34, BMS1, SERPINH1, ZNG1E, IPO5, CTSD, S100A10, API5, STOM, TOR1AIP1, NUP85, SYNCRIP, PRNP, ACTN1, EFEMP2, HBD, HMGA1, EFNB1, NUDC, HEXA, MAN2B2, UBB, PSMA7, LMAN1, YWHAZ, PDAP1, PLEC, ISOC1, CTSA, EPB41L3, LRRC59, PRDX6, CFL1, SF3B3, TKT, LDHB, PDIA4, KIAA1671, GLRX3, NAA25, APOD, TIMP2, PSMA4, NDRG1, SERBP1, HNRNPDL, DHFR, PHB1, IGF2R, AKR1C3, MTHFD2, HTRA1, SERPING1, CCL2, OPTN, EIF4G1, TUBA1C, VCL, UPF2, WDR1, PTGES, KPNB1, COL1A1, PSMC2, RB1, COMT, ITGA5, IFI35, KITLG, GNL2, CCT8, CYFIP1, TMEM259, HNRNPA2B1, DOCK10, CCT5, PPIP5K2, HNRNPM, MAMDC2, CD81, MANF, ACOT9, EIF4A2, HSPA4L, PFDN2, HSPA5, SMPD1, PFKP, PXDN, HLA-C, B2M, MAP4K4, GMPPB, ALYREF, SPIN1, LAMA4, ITM2B, NOMO3, ACAT2, TAGLN2, HSPE1, PLOD2, HKDC1, TCP1, LMAN2, PAICS, CYFIP2, ARCN1, DPP4, MACF1, ARHGDIA, SSBP1, SEC23A, CCT4, GM2A, RALA, PRDX5, TNC, MYH9, SEC13, CDV3, CD109, DPYSL2, ILF3, KIAA0930, PPT1, AKR1C1, CLEC3B, HSPA13, NSF, CSRP2, ADAM9, DOCK11, PRKAR2A, MOB1B, CYCS, DCN, SLK, GNS, PPP1CC, COL3A1, PDCD5, LIMA1, NEDD1, LRP8, CSF1, PCNA, ASPH, NGF, VAMP3, TTYH3, FUS, PSMD2, GGH, RPL17, ENO1, TPM4, FABP5, RRM2B, UBE2V2, MSH2, NUCB2, PLAU, PLAUR, FHL2, PSMB2, RACGAP1, FYN, PSMA5, CLUH, GDF15, KATNAL2, CTSC, APP, AREG, FASN, IGFBP7, PPP1R14B, SRRT, TPP1, MSN, EZR, EIF4EBP1, XPO1, PTGIS, G3BP1, ALCAM, PSAP, GPX1, PDLIM1, PRMT1, ACTR3, IMPA1, PLS3, VAT1, PTBP1, NPC2, STMN1, CDK1, CAB39, EHD1, ECD, UGP2, PAM, TAGLN, VASP, CALD1, STIP1, CCT7, NASP, NPM1, FBN1, UBC, PPP1CA, MFGE8, ATOX1, NNMT, TWF1, RUVBL2, FUBP1, LTBP2, CTSB, S100A16, RRP7A, C7, LMNB2, PRDX2, CDS2, LASP1, CST1, IQGAP1, HMGB1, CXCL5, TANC1, RBM3, PDIA6, SDC2, GNPTG, TIMP1, ITGA2, LARP7, CALR, IGFBP2, EHD2, LAMP1, FERMT2, TXN, VTN, ACTG1, RPS9, FLNC, A2M, COTL1, CLU, VEGFB, DNAJB11, RAN, TGFB1, DBI, IGFBP4, PSMC6, PRELP, AIP, RUVBL1, GGCT, SNRPG, RAP1B, DARS2, DSP, SERPINE1, CFL2, NUP155, SPTAN1, URB1, FKBP4, MINK1, COL6A3, BTD, NACA, HNRNPAB, SFPQ, CCT2, NEO1, PPAT, NUCB1, RICTOR, NOP14, TYMS, ITGB3, PFN1, ERCC6L, LAMA5, PDLIM5, PGGT1B, MTMR3, DDB1, DDX39A, UCHL1, YES1, COL7A1, SOD3, CSE1L, SET, GNAI2, SEPTIN11, FLNA, PRDX4, LTA4H, CFH, EIF3A, HMGB3, GAA, COLGALT1, HNRNPA1, HNRNPH1, PLXNB2, LAMB1, DNASE2, FABP3, THY1, TBCA, RDX, PHPT1, YWHAH, RAB11B, LUM, CD63, EFEMP1, LRP1, COL14A1

Column: 43587_2024_575_MOESM3_ESM.xlsx-DDR-Sen_D0-Genes
Genes (604): NEDD8, ESYT2, RANBP1, IGFBP3, PIGF, KIF5B, SH3GL1, SPECC1L, CTSC, FN1, SHCBP1, CBX3, CLUH, FLNC, MACF1, LTA4H, EIF4EBP1, LMAN1, OSTF1, RRM2B, SSB, THBS2, ENO1, GM2A, TBXAS1, DOCK11, RPS27, MAMDC2, CTSL, PLTP, SERPINE2, GOLM1, MTMR12, SORD, KIAA0930, PFKP, UBE2D2, CRIP2, GOLGB1, RPS16, ADD1, LAMA4, RBMS2, CDH6, ARPC5, DOCK8, AREG, PPIP5K2, HNRNPK, LAMP1, SEPTIN7, NEDD1, STAT1, TPI1, GNB2, RAB33B, FBL, SDF4, RPL14, LMNB2, HSPA2, TBCA, APP, MINPP1, LOX, TPD52L2, LDLR, FKBP10, PRDX5, MMP1, ACO2, PAFAH1B3, BCAT1, SFPQ, PPP2R1A, SORBS3, PSMA7, RPL34, EZR, CALU, ITGAV, PTBP1, CYFIP2, TPM3, TCP1, TGFBI, UGDH, PLS3, CNN2, FDPS, AKR1A1, TALDO1, COL5A2, TNFRSF11B, ACTA2, CLASP1, CCT8, PPIH, CNN3, IRS2, TUBA1A, FKBP9, CMTM6, CLU, DPYSL2, GAPDH, PNP, MANF, SMTN, DBN1, FUBP1, RPS27L, PAM, CAP1, PLAU, STMN1, ATP6AP1, TRAP1, ILF3, SEPTIN11, RPL23, ITM2B, EHD2, NUCLEOLIN, FUCA2, RPS27A, HGF, FERMT2, RPS19, NASP, HNRNPM, ERCC6L, PROCR, UBC, PAICS, CD109, KPNB1, GNB1, PSMA5, HEXB, VTA1, AK2, GPX1, ITGA2, ACTR3, RCN3, MSH2, RAD23A, NACA, ITGA5, ALCAM, AKR1C1, AAAS, NCSTN, BTD, ACBD3, MATR3, IL15, ASPH, PDLIM5, KRT17, CST3, PALLD, APLP2, CROCC, KHSRP, F3, PAIP1, SMPD1, MYDGF, PRMT1, MMP3, ANXA6, ATOX1, SLC39A14, COL7A1, UBE2N, MMP12, SSBP1, CYFIP1, HINT1, RRM2, DSP, HNRNPA1, SRP72, QPRT, UTRN, OAF, HMGA1, CD63, VASP, TCAF1, PARVA, SEPTIN9, RNPS1, PPP1CC, CDC42, COG1, FBXL18, CMPK1, MMP14, SERPINH1, NOP14, SPTBN1, ACTBL2, SLC1A5, NPM1, PTPN13, YWHAG, GGCT, PRSS23, PDCD5, SYNPO, ITGA3, GNAI2, HMGB3, TBCB, HSPD1, TWF1, RHOC, IGFBP7, DARS2, FAS, PANK2, GDI2, COMT, HTRA1, EIF4G2, FBN1, MARCKSL1, OPTN, SRRT, HMGN2, LRP8, CD59, GNG12, AHCY, CAND2, HNRNPH3, SF3B3, PLXNB2, PSAP, USP14, A2M, ESPN, TIMP1, PABPC1, IGFBP5, MYL9, NUCB2, RBM7, SERBP1, PRPF38A, ZNF207, NES, GLRX3, MDH2, COTL1, MAN2B2, EPB41L2, RAN, RAB15, VEGFA, APOE, JUP, SEC22B, LAMC2, EMILIN1, PPAT, SAMD4A, STIP1, PC, RALBP1, CLPX, MANBA, HMGB1, PCCA, UBA6, IGF2R, VPS39, LUM, TKT, GNPTG, CYB5R3, PDLIM1, HNRNPU, NRP1, VCAN, NEFL, PSMA4, ATP6AP2, IGFBP4, IPO5, RPL10A, PCDH1, ACSL4, WDR1, TOR1AIP1, ECM1, SNRPG, ACTG2, TUBB4B, ARHGDIA, CCT2, MFGE8, ANP32B, PPP1R14B, ELAVL1, GDF15, OS9, ALDH1B1, MAP2, PTMS, STOM, MRTO4, HSP90AB1, IGFBP2, YWHAZ, PDAP1, RPL4, REXO2, NOMO2, TNFRSF1B, ACAT2, GAS6, PLOD2, DNASE2, VIM, EFNB1, TRHDE, ESD, PRNP, PDLIM7, CPQ, TUBB2B, FGFR1, ILK, LAMA1, PFN1, CCT3, GBE1, TUBA1B, NUP85, LGALS3, LRPPRC, NID2, FHL2, NUDC, GSTO1, APEH, CCT5, FKBP4, TNPO1, GMPS, PKM, TFPI2, FKBP1A, EIF2S1, SPOCK1, HSPB1, LRP1, GSPT1, CTSD, FLNA, S100A13, SRI, GPC1, MDH1, NHERF2, NOMO3, CHD4, ALYREF, VCL, ASCC3, TFRC, ADAM10, PTGS2, ACTR1B, ANXA5, EXT2, RNPEP, DUT, PPFIBP1, ACLY, LRBA, CLEC3B, CTSB, PCNA, TPM4, PTX3, YEATS4, MYH10, CTHRC1, PAFAH1B1, GPI, SERPINB2, NPC2, RAP1B, RAD50, PLOD3, PSMA3, TNC, IL1A, EPM2AIP1, RRP7A, CTSA, MAP4, SMS, RPLP1, LMAN2, TUBA1C, S100A11, CORO1C, DHFR, YWHAH, HSPA4L, MSN, LMNB1, MAPRE1, PHGDH, CDK1, DOCK9, CD44, RAD23B, UCHL1, GNS, PTGS1, COL15A1, PPA1, ACOT7, UBA52, NRG1, PRDX3, CAMK2B, DDX39A, NONO, MAP1B, EIF2S3, ARHGEF12, EIF4G1, ATP1A1, TXLNA, CPTP, BID, HSP90AA1, TUFM, GTF2F2, RPL5, RBMX, CDH13, NAGLU, RDX, NID1, CAPZA2, PLAT, GDI1, GTF3C5, HNRNPAB, SNX9, CAPZA1, COL3A1, PSMB2, AKAP12, MOB1B, COPA, ICAM1, KLF4, TUBB2A, STIM2, MAP2K1, CCT4, MRC2, TPBG, NUP155, PRKAR2A, FRYL, ACTG1, HK2, ARPC4, SCRN1, GSTP1, GLO1, KITLG, IGFBP6, KRT10, IMMT, MAT2A, P4HA2, GSN, CDV3, G3BP1, SUMF2, NUCB1, MXRA5, RCN2, STXBP3, ACTR2, RPS21, RAC1, CSE1L, ATP6V1B2, TNFRSF10C, YWHAQ, SF3B1, MVD, NAA25, TNIK, RPL13, DDAH1, CXCL12, SEC23A, HSPE1, PRCP, PVR, TGFB1, IL1B, AGRN, TPP1, CALM1, UBB, RAB10, HNRNPDL, DYNC1LI2, EFEMP2, CCT6A, DPYSL3, SLK, SIL1, S100A16, RUVBL2, GAA, NEO1, CD248, GALNT2, FBN2, PCMT1, CLIC4, CST1, RAB1B, HNRNPD, MAN1A1, SYNCRIP, EHBP1, IARS2, COPG1, HSPA9, RACGAP1, FUS, CAPZB, SET, LSM3, RNH1, BAG3, MMP2, HDGF, FBLN2, SMARCA4, MAN2B1, THBS1, CNOT12, MAPK14, PTGES3, PCBP2, ENO2, CBR3, SOD2, HEXA, CAMK2D, PFN2, RICTOR, GRN, TAGLN, RPS7, S100A6, HNRNPH1, ITPR1, S100A4, HNRNPA2B1, MXRA8, PPIA, LRRC59, QPCT, LTBP2, PHPT1, CDK16, LAMB2, BSG, PTGES2, NUP93, NDRG1, PRDX1, DDB1, NCOA5, HSPA6, CDK20, ACTB, GMFB, GALNT5, ICAM5, HNRNPA3, HRAS, MYO1B, LAMB1, TIMP2

Column: 43587_2024_575_MOESM3_ESM.xlsx-DDR-Sen_D1-Genes
Genes (590): SPTBN1, SUB1, CC2D1B, HSP90AB1, TRRAP, RPS21, CAP1, S100A11, RRM2B, RUVBL1, COLGALT1, PDZK1, SDC4, ACTR1B, CDK1, TUBA1B, GAA, NUP85, KHSRP, RAD23B, PSMA7, FAS, IPO9, MSN, CLIC4, RPL13, FGFR1, GANAB, HNRNPD, ACTR3, BASP1, NSF, CALU, TBCA, ARPC5, SLC39A14, HGF, RPL12, MFGE8, CYB5R3, FUCA2, TOMM34, IMMT, TYMS, DSP, CMPK1, UTRN, PDAP1, CFL1, SDF4, GNG12, CLUH, AKR1A1, UBA52, LOX, CTSC, DNAJC8, SMARCA4, GRN, MYDGF, FBLN2, PSMA3, MAT2A, GNS, DHFR, LAMB2, HNRNPA3, TUBB2A, API5, SERPINE2, PRMT1, MAMDC2, RPE, CORO1C, HEXB, TPP1, RAP1B, ALDH1L2, PSMA4, TNIK, MANBA, TUBA1A, MT1E, PAICS, UBB, AGAP3, RPS27A, ITGA2, PRKAR1A, HNRNPA1, STMN1, FERMT2, HSPA5, HSPA4L, PABPC1, MXRA5, PRKAR2A, SUMO3, PRDX6, ALCAM, SMS, PEPD, NUP155, FUBP1, ERP29, ICAM1, MYH10, JUP, THBS2, ATP6AP2, NUCB1, VEGFB, NUMB, HMGN2, CCT6A, FN1, EHD1, IGFBP2, GSPT1, CDH6, STIM2, ADAM10, ACTG2, FKBP1A, ETF1, BTD, PRDX5, PCDH1, AK2, SIL1, IL18, TNFRSF11B, VASP, FBN2, LMAN2, SLC1A5, HMGA2, COL4A1, KIF1A, TIMP1, LRRC59, SRRT, VTA1, DPYSL3, TGFB1, MTHFD2, IGFBP3, COL4A2, CDH2, DOCK11, GMFB, NID2, PDIA4, CNN2, ACO2, BSG, RB1, ANP32B, PPP1CB, RPL22, RANBP1, TNC, PTGES2, ALDH1B1, EIF2S3, MTPN, ATP1A1, QPRT, GDF15, SPOCK1, IL15, CCT4, EIF2S1, PRDX3, COTL1, PRDX4, AP2A1, FHOD1, LMNB2, TUBB6, PRKCSH, STIP1, HNRNPDL, COL6A3, TAGLN, RPS27, SEPTIN11, MSH2, PSMD2, HSP90B1, ACSL4, GNA12, RAN, UBC, IRS2, EIF3C, DYNC1H1, SUMF2, EIF4EBP1, RBM7, KRT17, KITLG, PPFIBP1, EXT2, MT2A, AKR1C1, ACTA2, THBS1, PA2G4, UBA6, RPL8, CAMK2B, PRDX1, CST3, COMT, FKBP9, CAPZA1, DDAH1, LAMA1, CSE1L, TALDO1, SOD2, PAM, ERCC6L, HTRA1, NPM1, CDH13, VCAN, DNAJB11, KIF5B, AHNAK, FAM3C, CSPG4, ANPEP, ATOX1, PPIB, PCBP2, COL11A1, CTSZ, TSR1, CTSA, NAP1L1, PDLIM1, CD81, ANXA3, CPQ, RPL10A, COMP, CAPZA2, TOP1, RRM2, EMILIN1, FBLN1, CALD1, DUT, LMNB1, HLA-B, KPNB1, CBX3, SF3B3, NOP14, TUBB4B, NPC2, VCL, TUBB2B, TUBA1C, CLU, NID1, CAMK2D, P4HB, CCT2, GSN, NUCLEOLIN, EFEMP1, G3BP1, NUDT5, EIF3B, RPS2, HNRNPU, CDS2, CAPZB, SHCBP1, ICAM5, CLEC11A, RPL35, LTBP2, RBM3, HSPB1, CCL2, PPP1R14B, CFL2, CST1, GNPTG, EPB41L3, UGDH, ACTG1, RAB32, DSTN, MMP3, YEATS4, GPC1, HNRNPM, RPS7, MAPRE1, PDXK, PLAU, MRTO4, MATR3, MVD, LAMB1, FBN1, PRPS2, PRPF38A, FSCN1, RCN2, STOM, PDLIM7, LAMA4, PPP1CC, RPS27L, CDC37, VPS39, RBMX, SERPINE1, RPS16, RAB11B, GOLGB1, TPM4, PPIP5K2, PHGDH, APLP2, PTK7, IPO5, FSTL1, NHERF2, CXCL1, NRG1, G6PD, ALYREF, PSAP, NEDD1, ECM1, SUMO2, MANF, TCP1, TIMP2, MYO1B, FLNB, YBX1, WDR1, SLC25A5, PLOD1, S100A10, CDK16, NCOA5, ESYT2, MYH9, XPO1, GSTO1, ACTB, IGFBP4, FKBP10, APOD, MAPK14, ATP2B4, SYNCRIP, PCOLCE, CLEC3B, GSTP1, RPS19, NNMT, HNRNPC, CTSB, GOLM1, MYL12A, TRAP1, COL15A1, PPT1, KLF4, TNFRSF10C, PTX3, HSPA2, OS9, ASPH, PFN1, MAN2B2, ACO1, EREG, VBP1, DAG1, ILF3, COL12A1, NOMO2, AGRN, EPM2AIP1, ESPN, PRKAG2, PC, PLTP, GNL2, PVR, PROCR, PCNA, SSBP1, DARS2, RNPS1, SEPTIN7, COL5A2, VIM, SAMD4A, PRCP, HNRNPAB, FABP3, MYL9, DDB1, GPX1, MINK1, TGFBI, NCSTN, FLNA, SSB, HNRNPH3, S100A4, CD63, RUVBL2, UBE2N, P4HA2, AREG, TUFM, SERBP1, FDPS, PDLIM5, GGH, RPSA, PLAT, RNH1, TXNDC17, TPM3, USP14, ANXA6, ELAVL1, SET, TBXAS1, PGLS, STRBP, CKAP4, ITGA5, CD109, CTHRC1, SEPTIN2, PHPT1, PRDX2, PFKP, URB1, HSPD1, CCT5, CYCS, YWHAQ, NAA25, NT5E, EFNB1, TPM1, PDCD5, GM2A, IGFBP6, PKM, CXCL12, CALR, CSF1, EHD2, GMPS, LRP1, NGF, A2M, F3, CTPS1, SNRPG, ENO1, PLXNB2, CD59, SYNPO, DPYSL2, GALNT5, MMP2, YWHAZ, FRYL, ADAM9, S100A13, COL5A1, GLRX, GTF2F2, HNRNPA2B1, ERP44, HDGF, EZR, MAN1A1, TANC1, EIF4G2, HMGB1, HMGB3, APP, MMP14, CDC42, TKT, SERPINB2, SLC2A1, PPAT, ITM2B, SEC23A, COL7A1, GLO1, HNRNPH1, CYFIP2, IGFBP7, STC2, NOMO3, NAGLU, TWSG1, PDLIM4, CDV3, UBE2V2, PTGES3, PLOD3, DDX39A, CSTB, UCHL1, DNASE2, RPLP1, COPG1, ACTN1, HSPE1, FUS, ACTR2, TWF1, CORO1B, PANK2, CD151, SFPQ, TFRC, OAF, NUCB2, SERPINH1, MMP1, NASP, TAGLN2, ATP6AP1, MXRA8, FGFR4, PRNP, S100A6, EHBP1, RNPEP, CTSD, AKAP12, SMPD1, PPA1, ZNF207, LAMP1, RPS8, RRP7A, TNFRSF1B, VAT1, CTSL, NRP1, EPB41L2, CALM1, RAB5B, HNRNPK, NUP93, ADH5, ITGA3, AIP, RAC1, DPP7, YWHAH, HEXA, ATIC, LTBP1, CCT8, LSM3, RACGAP1, PPIH, MAN2B1, SH3BGRL3, HRAS, KANK2, MRC2, LIMA1, PTBP1, MAP4K4

Column: 43587_2024_575_MOESM3_ESM.xlsx-DDR-Sen_D2-Genes
Genes (484): CCT7, HNRNPM, GOLGB1, LAMA1, HMGA1, DARS2, HEXA, PSMB2, SHCBP1, TIMP2, COMT, ACTB, RNASET2, DPYSL2, PHPT1, SERPINF1, HMGA2, ITGAV, CYB5R3, HSPA2, CPQ, FBN2, FBLN2, ITGA2, UBR4, TCP1, SNRNP200, IFI35, COL18A1, A2M, STOM, NAP1L1, CLUH, NEDD8, IGFBP4, LSM3, UFM1, PEA15, PPP1CC, BAX, GDI1, IGFBP2, ZNF207, NHERF2, HSPB1, ANXA2, PFN1, PFKP, TNC, MFGE8, CBX3, YEATS4, COL14A1, SMPD1, AREG, DPP4, GSPT1, ANPEP, CALR, ITGA3, GMPS, AKR1A1, SERPINH1, TPP1, MMP14, S100A11, ACBD3, DPYSL3, PDIA4, CYFIP2, ACLY, FUS, LMAN2, ACTG2, RPS27L, MANBA, COL5A1, STRBP, S100A10, SET, SDF4, GLO1, EHD2, ANXA3, FUCA2, CNN2, NUCB2, FGFR1, GSTP1, MARCKSL1, FSTL1, ABCC1, IMMT, SNRPG, SUMO3, COL4A1, SERBP1, IL15, HNRNPH3, CFH, PRDX6, TUFM, CTSL, ECM1, DNAJB11, PGK1, RAB6A, VAMP3, ESPN, ATP1A1, IGFBP5, RPL12, S100A13, F3, FUBP1, MANF, CSF1, SLC1A5, UBA6, G3BP1, SERPINE2, CDC37, HNRNPC, PCOLCE, UBB, DPP7, CCT5, ISOC1, CCT2, COPA, UTRN, IGFBP6, TPM1, IL6ST, S100A4, FERMT2, SPIN1, NAGLU, TRRAP, LMNA, ADH5, COMP, PPT1, ACTR2, PRDX3, YBX1, KLF4, GPC1, CTSB, PRNP, ITM2B, STC2, COLGALT1, ANXA5, CDK1, NGF, RPS2, ATOX1, ALYREF, CBR1, PRMT1, HNRNPU, DOCK10, ACOT7, SLC3A2, NUP93, MOXD1, ACTR1B, IRS2, FBLN1, LTBP1, IQGAP2, ERCC6L, EIF4A2, ACSL4, PTBP1, AKR1C1, STMN1, UBE2V2, ELAVL1, GRN, STIP1, CTSZ, MYH10, HSPA5, RPS21, PDAP1, SDC4, SERPINB2, DUT, RPSA, IPO5, TUBB4B, CSRP2, COL6A3, DOCK8, GDF15, PYGB, TNFRSF10C, MAN2B2, SOD2, SH3BGRL, RPS3, YWHAH, XPO1, DDB1, SMS, SH3GL1, TPI1, FABP3, RPL8, PAICS, HSPE1, STIM2, PPP1R14B, DNASE2, PSMA3, HNRNPAB, DNAJC8, ACO1, UGDH, GPI, TMEM259, CC2D1B, PAM, MAN1A1, PTGS2, CFL1, LMNB2, EHBP1, RPS19, HEXB, PCDH1, PPAT, PLAU, COTL1, RUVBL1, HMGB3, HNRNPA3, GSN, MINK1, NRP1, CDK16, SDC2, PGLS, JUP, DHFR, SFPQ, CDH6, MT1E, ITGA5, IGFBP3, HSPA4L, CALD1, RPS27A, CUTA, TPBG, MYH9, CXCL1, LIMA1, RAN, NCSTN, CXCL12, GALNT5, CSE1L, HSP90AB1, NUP85, COPG1, CLEC3B, SLC2A1, NRG1, RBM7, CTPS1, SUMO2, PCBP2, MVD, PHGDH, HMGB1, CORO1B, CD151, AHNAK, PGD, COL3A1, NPM1, GTF2F2, UCHL1, GOLM1, CDH2, RB1, CD63, PRDX4, PRPF38A, ERP44, ACTA2, P4HA2, COL7A1, FKBP9, PXDN, MYO1B, COL12A1, API5, FBL, FBXL18, EZR, CDH13, PTX3, VAT1, FLNA, VEGFC, CTSC, NPC2, GGH, COL1A1, ATIC, VIM, NUCLEOLIN, POSTN, NUP155, SUMF2, RRM2B, HMGN2, UGP2, SF3B3, HNRNPA2B1, HGF, PLOD1, ACO2, NNMT, SRRT, EFNB1, HNRNPH1, ABR, VCAN, CKAP4, LAMP1, HSP90B1, RPL11, OS9, ENO1, ICAM5, KPNB1, RANBP1, TNFRSF1A, HDGF, TNFRSF11B, CXCL5, LMNB1, CTSA, PTGS1, RBBP4, PSMA4, SLC25A5, GPX1, IPO9, MAPRE1, GM2A, AK2, CD81, GAA, APLP2, PA2G4, AKAP12, COL4A2, KRT17, VEGFB, BASP1, RBMX, MYDGF, CTSD, TAGLN2, MAN2B1, NT5E, TUBA1B, TUBA1C, RPS7, MMP2, MRC2, GNPTG, RAB5B, PDCD5, NEDD1, ADAM10, PSMA7, DSP, EPB41L2, TIMP1, HTRA1, PDLIM1, FKBP10, APP, CTHRC1, FHL2, MASP1, MSH2, PTGES3, LAMB2, HNRNPA1, CD109, EIF4G2, PARVA, FBN1, PLXNB2, FDPS, FAS, DYNC1H1, CST3, ENPP2, CORO1C, SIL1, MAT2A, PPIH, QPRT, PRDX5, ILF3, KHSRP, EIF4EBP1, PKM, THBS1, HNRNPD, PRKAR1A, ANP32B, TFRC, AEBP1, DAG1, TPM4, LTBP2, PTGR1, FRYL, PRCP, RUVBL2, P4HA1, LOXL2, FLNB, NUCB1, RAB1A, ATP6AP1, YWHAZ, YWHAQ, TYMS, IGFBP7, EPM2AIP1, CSPG4, PPFIBP1, CBR3, LGALS1, RBM3, ASPH, PSAP, DOCK11, HSPD1, HK2, SLC33A1, PDLIM5, VPS39, TNFRSF1B, RRM2, SOD3, HNRNPK, MYH14, NASP, AP2A1, MRTO4, DDX39A, SYNCRIP, FGFR4, OPTN, COL15A1, GNS, BSG, PLTP, THY1, TTYH3, ATP6AP2, SLK, RACGAP1, GAS6, UBE2N, COG1, TUBA1A, SSB, COL5A2, NID1, SEPTIN11, CAMK2B

Column: 43587_2024_575_MOESM3_ESM.xlsx-DDR-Sen_D3-Genes
Genes (444): TRRAP, NAP1L1, HNRNPA3, XPO1, PXDN, PA2G4, NHERF2, ACO2, PLAT, ATP6AP2, SLC25A5, SFPQ, CDH13, EIF4EBP1, NCF2, QPRT, PRSS23, RPE, RAN, FRYL, FKBP10, RAB5B, SERPINF1, FERMT2, CSRP2, CKB, PRDX6, CCT5, MT1E, MAP2, RRM2B, SERPINH1, PTGES3, CTHRC1, FUBP1, PFN2, BAX, PTGR1, PPIH, HNRNPK, PTMS, NUP155, TBXAS1, RPL13A, DARS2, CBR3, VAMP3, TPI1, VPS39, PCNA, SERBP1, NUCLEOLIN, TFG, GAA, PLOD1, DSP, MRTO4, MT2A, STC2, PSAP, CTSD, VASP, CTSA, DOCK11, POSTN, SHCBP1, GPI, TUBA1A, MSN, NRG1, GSTP1, UBE2N, UBA6, TXN, ACTB, PPP1R14B, HSPD1, MAT2A, HEXB, NT5E, GAS6, ITGA5, HDGF, AP2A1, NAGLU, GDF15, PRDX4, COL4A1, SET, RPS18, GTF2F2, MXRA5, CYB5R3, SOD3, APLP2, TIMP1, HNRNPC, DYNC1LI2, GMPS, S100A11, CKAP4, VEGFC, RPL36A, HSPA5, EFEMP1, NRP1, FUS, PSMB3, P4HA1, YWHAH, FKBP9, PSMA4, DDB1, PRCP, KLF4, C7, ATOX1, PRPF19, MAP4K4, PVR, SLC1A5, TKT, LRRC59, HNRNPA2B1, NPM1, MANF, YEATS4, FBN1, FBLN1, ANPEP, HNRNPH1, PCOLCE, KIF5B, TPBG, LSM3, COL5A1, NPC2, GSN, GLRX, PLAU, CNN2, RBM7, PPP1CC, DPP7, ECM1, OPTN, ALDOC, TUFM, UBR4, CD63, PPP2R1A, COL6A3, FABP5, HMGN2, BCL2L13, ICAM5, PFKP, REXO2, YBX1, TPP1, PHGDH, CTPS1, TUBA1C, TNFRSF10C, ACTG2, HNRNPA1, TGFBI, HNRNPU, CXCL12, SNRNP200, LAMA4, IFI35, CST3, SNX18, DAG1, UPF2, PLTP, FABP3, PLXNB2, PLEC, SUMO2, HNRNPM, COMT, SH3GL1, NUP85, ITM2B, TPM2, CTSB, EIF4A2, PAM, PHPT1, CTSL, HNRNPH3, C1R, GPX1, FYN, LAMP1, ITGB3, COL12A1, PTX3, MSH2, PLS3, ACOT7, COL15A1, CD81, UFM1, DBNL, MINK1, PAFAH1B3, EIF3C, GNPTG, ITGAV, MAN2B1, NR3C1, CAMK2B, PRKAR1A, CALR, LMNB2, UTRN, AKR1A1, HSPA4L, FDPS, UBE2V2, DOCK10, CDC37, SDC2, MARCKSL1, RBM3, CDH2, UGP2, MYH9, ANP32B, PDIA4, GM2A, CORO1C, PYGB, NOMO2, STOM, GSPT1, SH3BP4, SSBP1, AEBP1, AHNAK, PAFAH2, CTSZ, SRRT, PCBP2, PPT1, NCSTN, PPP1CA, MFGE8, PRNP, LTBP2, BSG, ACTG1, KIF1A, MANBA, STMN1, EZR, TUBB2A, QSOX1, MMP10, SNRPG, DNASE2, COL6A2, RAB33B, SYNPO, PRDX5, CYFIP2, RNPS1, CSE1L, HMGA1, CSPG4, SERPINB2, ATP6AP1, RPS19, GALNT5, TUBB4B, PLAUR, IL6ST, LMNB1, NID1, TXNRD1, TRHDE, CDC34, TPM4, FLNB, SPIN1, GNAI2, ZNF207, SLK, UBA52, COL1A1, NEDD1, THBS1, EIF3F, COPA, CCT6A, TGFB1, NASP, SF3B3, NEFL, COL5A2, EPB41L2, RBMX, CCT2, SEPTIN11, COLGALT1, MAN2B2, ELAVL1, ACTR2, PSME2, SMS, SDC4, COL6A1, RUVBL2, ENO1, UGDH, TUBA1B, TIMP2, EHBP1, CAPNS1, RANBP1, SEC22B, VAT1, TMEM259, RAD23B, TAGLN, MAPRE1, NUCB2, SPTAN1, NSF, FBN2, RHOC, DNAJB11, SIL1, HMGB1, FSTL1, SERPINE1, PAICS, ALYREF, TNFRSF1B, NUCB1, MYH10, SMPD1, HSPA2, HMGB3, SLC3A2, SLC33A1, P4HB, HNRNPDL, DPYSL3, ILF3, IGFBP2, A2M, COL4A2, SDF4, SUMF2, S100A4, SSB, CBX3, MYDGF, PSMA7, JUP, LAMB2, TAGLN2, DPP4, G3BP1, PC, TOR1AIP1, GGH, PEA15, FLNC, IGFBP6, SLC39A14, HSP90B1, LIMA1, PTBP1, TNC, GDI1, HNRNPD, UCHL1, PRPF38A, HSPE1, ACTR1B, ZNG1E, APP, MRC2, ABCC1, TPM1, DCN, TYMS, DUT, SYNCRIP, IPO9, HNRNPAB, FKBP14, KRT17, LOX, PRDX2, S100A10, PRPS2, FAS, CD151, CTTNBP2NL, LGALS3BP, ACTR3, LMAN2, PSMA3, UBB, OS9, ASPH, GPC1, FLNA, GRN, PEBP1, KHSRP, CPQ, MVD, IL1B, CD109, HMGA2, ERCC6L, CORO1B, GOLM1, LOXL2, ENPP2, CSF1, ITGA2, VIM, RB1, LMNA, DDX39A, HTRA1, GNS, RRM2, KPNB1, RACGAP1, RCN1, DHFR, IGFBP4, CDK1, IGFBP7, EFNB1

Column: 43587_2024_575_MOESM3_ESM.xlsx-DDR-Sen_D4-Genes
Genes (563): DUT, HSP90AB1, NCSTN, IGFBP2, FBXL18, CSE1L, FDPS, GNAI2, EIF6, DARS2, MSH2, CNN2, IFI35, ILF3, LAMB2, FBLN1, NAGLU, SCRN1, DSP, UFM1, FABP5, NUP93, FGFR1, MANBA, LTA4H, THBS1, SPIN1, RRM2B, EIF4EBP1, SSB, C1S, MVD, EIF4G2, RPS7, PCOLCE, CMTM6, GGH, MATR3, RAB2B, COL18A1, ANPEP, PSME2, CD151, RAD23B, PXDN, NUP85, RPSA, COL5A1, TGFB1, SLC39A14, TNFRSF11B, RPE, RRM2, CKB, NT5E, FUBP1, KRT17, UGP2, RPL5, IL15, ACTR2, SHCBP1, NRP1, ATP6AP1, IGFBP4, LRP8, TMEM259, PRDX5, STMN1, CSPG4, UCHL1, PUM2, HSPE1, SERPINB2, SFPQ, MFGE8, COG1, GSTP1, RPS26, MYH9, CSTB, NCOA5, TFG, TIMP2, GREM2, MXRA5, C1R, CCT5, PLOD2, MLLT1, GOLM1, CDC34, RPS19, MTHFD2, MAN2B2, ICAM5, GANAB, SDC4, PTGES3, NRG1, DAG1, GMPS, UBA52, NOP14, COL6A2, ACTR3, ECM1, CORO1C, ADH5, CKAP4, CALR, API5, MINK1, PDCD5, HNRNPH1, PTPN13, TXNDC17, DOCK10, CCT4, MSN, GSN, ANXA1, NPM1, ITGA2, RB1, LDHB, CDS2, KIF5B, HSP90B1, NOMO3, MMP10, LMNB2, CSF1, ITM2B, PDIA6, NACA, PROCR, SMS, IRS2, PTMS, HLA-C, RAB32, KHSRP, S100A10, RBM7, PEA15, HMGA1, PLOD1, EPB41L2, GSPT1, HNRNPM, DDX39A, GNPTG, RAB5A, PHC2, ACTR1A, REXO2, NCF2, TTYH3, A2M, SNRPG, TYMS, NAMPT, VEGFC, EEF1B2, MT2A, CDC37, LMNB1, VPS39, RHOC, C1RL, ACTG1, TGFBI, BAX, RACGAP1, GDF15, G3BP1, COL6A1, TUBA1C, VASP, TXN, DST, PRPS2, SNX18, ITGAV, LMAN1, TUBA1A, AIMP1, LSM3, FAS, STC2, LRRC59, FLNA, PAM, DNAJB11, PAFAH2, SMPD1, CORO1B, GGCT, LIMA1, MAT2A, IL6ST, COL11A1, HADHA, JUP, SPOCK1, EZR, FKBP10, HSPD1, PGD, BASP1, FLNB, PLTP, PPP1CA, RAB5B, HNRNPA2B1, AP2A1, HTRA1, PRDX2, CD81, CDK1, PPIP5K2, SERPINF1, PFN2, HNRNPU, ANP32B, PVR, FSTL1, PRMT1, RAN, SYNCRIP, PEBP1, G6PD, FUS, TNC, COL4A2, HNRNPDL, DPYSL3, ITGB3, CTSZ, MYDGF, MMP14, COL4A1, SQSTM1, RPS28, SLC25A6, NEDD1, HSPA4L, RBMX, THBS2, TOR1AIP1, ELAVL1, ATIC, UBE2V2, CCT6A, PRDX4, RAB11A, SSBP1, GAS6, HSPA2, PSAP, UBR4, PLAU, ENPP2, LTBP2, DPP7, COL3A1, HMGB1, PA2G4, TAGLN2, CTPS1, B4GALT1, TPM4, PDIA3, PRPF19, HNRNPK, APOD, SRRT, HSPA13, STRBP, PPIB, PLAT, SART1, FYN, CBX3, SH3GL1, SH3BP4, ERP44, SEC23A, CFH, GTF2F2, CYB5R3, ACTN1, PSMA4, COL12A1, TOMM34, TNFRSF10C, PPIH, PLIN3, GALNT5, EMILIN1, IGFBP3, UTRN, PRNP, UBE2D3, AHNAK, CPQ, YEATS4, RRP7A, CLU, HEXB, NNMT, DNASE2, RBM3, CTHRC1, GNS, GAA, SH3BGRL, NUCLEOLIN, VEGFB, CYFIP2, FBN1, SLC3A2, ALYREF, MAPRE1, PHGDH, PRSS23, GNG12, HGF, ATP6AP2, NUCB2, SUMO2, ICAM1, ESYT1, RANBP1, SEPTIN11, COMT, GLRX3, LMNA, ACOT7, SIL1, PCBP2, CDH13, STIM2, PSMA5, LOX, RCN3, ASPH, IPO5, CDH6, RAP1B, LUM, CXCL5, PAICS, IGFBP6, CTSC, SPTAN1, ENO1, HDGF, ACTG2, SERBP1, XPO1, PTBP1, CD63, RNPS1, SDF4, VIM, SNRNP200, S100A11, TPP1, PPAT, MOXD1, COL5A2, PRKAR1A, TIMP1, HMGN2, SLC25A5, SLC33A1, DDB1, SLC2A1, CST3, ACTR1B, BCL2L13, SUB1, SERPINE1, KPNB1, BSG, LASP1, SERPING1, HMGA2, PPP2R1A, PDIA4, SF3B3, ANXA5, EIF4A2, NASP, PCNA, ZNF207, UGDH, LRBA, CCT2, EFNB1, SLC1A5, YBX1, HNRNPH3, WDR37, CAMK2B, TXNRD1, COLGALT1, CLUH, PRPF38A, PRCP, LGALS3BP, MAN2B1, NID1, OPTN, PYGB, PSMA3, IGFBP7, PTGR1, GDI1, NPC2, AKR1C1, RUVBL1, PLS3, TBXAS1, PPFIBP1, TPM1, ACTC1, TUBA1B, FERMT2, YWHAH, LARP7, TUBB4B, ALDOC, PFKP, NUCB1, MYO1B, PHPT1, COL1A1, SYNPO, MAP4K4, TPM3, PON2, PRKAR2A, NAP1L1, GM2A, PPP1CC, AKR1A1, SOD3, PDLIM5, CSRP2, ATP2B4, SET, ARPC5, MAMDC2, ACO2, TUBB2A, PSMA7, COL6A3, HNRNPC, HEXA, NR3C1, GPX1, NUP155, EFEMP2, GOLGB1, MVP, DDAH1, PLXNB2, FABP3, PRDX6, YWHAZ, ITGA5, MAN1A1, RPL36A, HNRNPD, CXCL1, ABR, APP, SAMD4A, FSCN1, CTSD, PTGS1, GPI, HMGB3, ATOX1, POSTN, TCP1, FKBP9, SUMF2, LOXL2, CTSL, PPP1R14B, QPRT, GRN, STIP1, CTTNBP2NL, FLNC, DBNL, SLK, VAT1, MANF, DPP4, CFL1, MT1E, PC, FRYL, S100A4, DYNC1LI2, CDH2, ERCC6L, MARCKSL1, IPO9, NDRG1, HNRNPA3, RUVBL2, COL15A1, THUMPD1, UBE2N, TBCB, TALDO1, PDLIM7, HNRNPA1, NUDC, FBLN5, MYH10, DNAJC8, KIAA1671, DHFR, HNRNPAB, PLAUR, HSPA5, VCAN, VEGFA, VAMP3, HK1, WDR1, TRHDE, MRTO4, ACSL4, TRRAP, TNFRSF1B, EHBP1, EPM2AIP1, FBN2, EIF3F, COL14A1, STOM, RPS2, SERPINH1, PPT1, KIF1A, ACTB, TPI1, TKT, CXCL12, AEBP1, OS9, CTSA, PFN1, MFAP4, LAMP1
